Paper: PMC7304240
Gene lists read by software from the paper's tables and supplementary files (Rummagene). Names were converted to human gene symbols, whatever the organism studied; row order is not kept.

Column: Table_2.DOCX-0-Gene_name
Caption: according to the degree of distribution, closeness centrality, and betweenness centrality (Figure 2D and **Supplementary Table S2**)  Click here for additional data file
Genes (15): ACP3, ALDH1A1, EGR1, ERBB2, ETS1, IL7, KIR2DL1, KIR3DL1, LIN7A, MTA2, NANOG, NCR3, PLD1, S1PR1, TWIST1

Column: Table_1.DOCX-0-Genes
Caption: normalized to GAPDH and processed by the 2–ΔΔCt method. All primers are listed in **Supplementary Table S1**  Click here for additional data file
Genes (10): ARG1, CCR7, CD86, ERBB2, IDO1, IL6, ITGAX, MT-CO2, NANOG, TWIST1
